Source: Rummagene, which extracts columns of genes from supplementary tables. Genes are given as human symbols even where the study used another organism, and not in the table's order.

Genes (12): SREBF1, SIRT1, PDGFD, INSIG1, GCKR, PLAT, RARB, VWF, LPL, VNN1, VLDLR, BCHE
Column: 1753-6561-5-S9-S52.nxml--Gene
Caption: the 13 genes using the collapsing methods in step 1 is shown in Table **2**  Power to detect the risk genes for Q2 in step 1BCHEGCKRINSIG1LPLPDGFDPLATRARBSIRT1SREBF1VLDLRVNN1VNN3VWF

Paper: PMC3287890
